Paper: PMC12800067 (part 4 of 6)
Source: Rummagene, which extracts columns of genes from supplementary tables. Genes are given as human symbols even where the study used another organism, and not in the table's order.

Column: 41467_2025_67154_MOESM2_ESM.xlsx-Supplementary_Data_5-Unnamed_13
Genes (1373): AACS AATF ABHD17C ABHD5 ACAA2 ACTB ACTG1 ACTR1B ACTR3 ADA2 ADARB1 ADCY1 ADCYAP1 ADD2 ADGRA3 ADGRB1 ADGRV1 AEBP1 AFDN AFF1 AFF2 AGAP1 AGAP2 AGL AIFM1 AKAP12 AKAP17A AKAP8L AKIRIN2 AKR7A2 ALG12 ALG14 ALG5 AMER2 AMH AMOTL1 AMOTL2 AMT AMZ2 ANAPC11 ANAPC15 ANKRA2 ANKRD12 ANKRD13A ANKRD37 ANKS1B ANP32B ANP32E ANXA2 ANXA5 AP1S2 AP5M1 APAF1 APBB3 APCDD1 APEX1 APOO APP ARF3 ARFGAP1 ARFGAP3 ARHGAP15 ARHGAP26 ARHGEF26 ARID3B ARID5B ARL2 ARL4A ARL4C ARL5A ARL6IP5 ARLN ARMC2 ARMH4 ARRDC3 ARRDC4 ARX ASAH1 ASAP3 ASB6 ASGR1 ASIC1 ASPHD2 ATAD2 ATF5 ATG4D ATIC ATP1B3 ATP2B1 ATP5F1D ATP5MF ATP5MG ATP6V0C ATP6V0D1 ATP6V1C1 ATP6V1G1 ATP8A1 ATPAF2 ATRIP B3GALNT1 B3GAT1 B4GALT3 BACC1 BAG1 BAHCC1 BAIAP2 BARD1 BARHL1 BARHL2 BBC3 BCAP29 BCAS2 BCKDHB BCL11B BCL7C BCOR BEGAIN BICRAL BLOC1S1 BNIP3 BNIP3L BORCS8 BRD4 BRINP3 BRIX1 BSN BTBD1 BTBD17 BTBD8 BTD BTG1 BTG2 C11orf87 C12orf57 C17orf100 C1QL2 C1QL3 C1QTNF4 C1orf21 C1orf53 C1orf54 C9orf72 CA10 CAB39 CACHD1 CACNA1G CACNA2D1 CACNB4 CACNG3 CACNG4 CACNG8 CACUL1 CADM2 CADPS CALB1 CALM1 CALM3 CALR CAMK1D CAND1 CAPNS1 CAPS2 CAPZA2 CARF CARS2 CASC3 CASP3 CBARP CBLN1 CCDC144A CCDC148 CCDC160 CCDC174 CCDC184 CCDC25 CCDC28B CCK CCND2 CCNJ CCNL1 CCNT1 CCS CCT4 CD47 CD63 CDC37L1 CDH4 CDIP1 CDK17 CDK6 CDKAL1 CDKN1A CDKN1C CDKN2AIP CDKN2D CDYL CEBPZOS CELF2 CELF4 CELF5 CEP162 CFAP298 CFAP36 CFLAR CHCHD10 CHD3 CHD4 CHD7 CHIC1 CHMP5 CHN1 CHODL CHRM3 CHRNA3 CHRNB1 CHRNB2 CHST15 CILK1 CITED1 CKMT1B CLASP2 CLCN3 CLCN5 CLIC1 CLIP4 CLMN CLMP CLPTM1 CLSTN2 CLTA CLU CLYBL CNGA3 CNIH2 CNKSR2 CNOT4 CNR1 CNTLN CNTN1 CNTN2 CNTN5 CNTNAP2 CNTNAP4 COCH COG6 COL6A1 COLGALT2 COPG2 COPRS COPS2 COPS9 CORO7 COX17 COX18 COX5A COX6A1 COX7A2L COX8A CPAP CPNE3 CPNE4 CPSF2 CRABP1 CREB3L2 CREB3L4 CREB5 CRH CRIM1 CRIP2 CRTAP CRYBG3 CRYL1 CSAD CSMD3 CSNK2A2 CTNNB1 CTNNBIP1 CTNNBL1 CTSF CTTNBP2 CTXN1 CUL2 CUTA CUX2 CXCR4 CXXC4 CXXC5 CYB5B CYC1 CYP51A1 DAAM1 DAB2IP DACT1 DCDC1 DCLRE1B DCP1A DCTN5 DDC DDI2 DDT DDX24 DDX3Y DDX50 DECR1 DEK DENND10 DENND1B DERA DET1 DHFR DHX9 DIMT1 DIPK2A DLC1 DLG3 DLG5 DLX1 DLX2 DLX5 DLX6 DMRTA2 DNAAF4 DNAH14 DNAJB1 DNAJB12 DNAJC12 DNAJC15 DNAJC30 DNASE1 DNER DNM3 DNMT3A DOC2B DOK6 DPF3 DPYD DSTN DTNB DUSP1 DUSP16 DUSP23 DUSP4 DUSP8 DYNC1I1 DYNC2H1 DYNLL1 DYNLT2B DYRK4 E2F6 EBF1 EBP EBPL ECEL1 EDEM2 EDIL3 EEF1AKMT1 EEF1AKMT2 EEFSEC EFHD2 EFNA5 EGLN3 EGR3 EIF3K EIF4E3 EIF5 EIF5A ELAVL2 ELAVL4 ELK4 ELMOD1 ELOB ELP4 EMX1 EN2 ENC1 ENO1 ENO2 EPB41 EPB41L2 EPB41L4A EPCIP EPHA5 EPHA7 EPHB3 EPHX1 EPM2A ERC2 ERF ERG28 ERGIC1 ERI2 ETFA ETFB ETNK2 ETV2 EXOC8 EYA1 EZR F12 F2R FAAP100 FABP3 FABP6 FABP7 FAHD2B FAM133B FAM162A FAM53C FAM89B FANCL FANCM FASN FAT3 FBRSL1 FBXL15 FBXL5 FBXO2 FBXO22 FDXR FGD1 FGF12 FGF13 FGF2 FGF9 FIGN FILIP1L FKBP1A FKBP3 FKBP7 FLRT2 FLRT3 FMR1 FOSB FOXA1 FOXA2 FOXP1 FOXP4 FRA10AC1 FRAT1 FRAT2 FSAF1 FSBP FSIP2 FSTL1 FSTL5 FXR2 FYN FZD1 G0S2 GABBR2 GABRG2 GABRG3 GAD1 GADD45B GAP43 GAPDH GAS1 GAS6 GATD1 GBX2 GGH GID4 GLI4 GLRA2 GNA12 GNAI1 GNAL GNB3 GNG12 GNG5 GNG8 GNPDA1 GOLIM4 GPALPP1 GPC2 GPHN GPI GPR22 GPRASP1 GRAMD1B GRB14 GREB1L GRIA4 GRID2 GRIK3 GRK5 GSDME GSPT2 GTF2F2 GTF3C3 GUCY1A1 GUCY1A2 GXYLT1 GYG2 GYS1 H1-0 H2AC6 H2AC8 HAUS4 HBP1 HEATR5A HECW1 HEXIM2 HID1 HIP1R HK1 HK2 HLA-A HMG20B HMGCS1 HMGN2 HMGN3 HMOX2 HNRNPD HNRNPH2 HNRNPM HNRNPUL2 HOMER2 HOMER3 HP1BP3 HRAS HRC HSD11B1L HSD17B10 HSF1 HSPA12A HSPB1 HSPH1 HTT ICA1 ID4 IDH3G IER2 IER5L IFT22 IFT25 IFT46 IFT57 IFT74 IGF2BP2 IGFBP2 IGFBP5 IGFBPL1 IGSF21 IGSF3 IGSF9 IL1RAPL1 IMMP1L IMPACT IMPDH2 INSIG2 INSYN1 IQCE IQGAP1 IRF2BPL IRX3 ISLR2 ITCH ITGA6 ITGB1 ITM2C JAK1 JAK2 JARID2 JPH4 JUN JUNB KATNA1 KCNB2 KCNC2 KCNH7 KCNJ3 KCNMA1 KCNN2 KCNQ2 KCTD1 KDM5D KIAA0930 KIAA1191 KIAA1328 KIF1A KIF22 KIF5B KIT KITLG KLF12 KLF8 KLHL1 KLHL24 KLHL29 KLHL32 KLHL35 KPNA2 LAMA1 LAMP1 LAPTM4A LAPTM4B LARP6 LBH LCA5 LCLAT1 LDHA LEF1 LEMD1 LETM2 LETMD1 LGALS3BP LGR4 LHX1 LHX2 LHX5 LHX9 LIMA1 LIN28B LIN7B LITAF LIX1 LMO1 LMO2 LMO3 LMX1A LMX1B LNPK LPAR4 LPCAT4 LPP LRBA LRCH2 LRFN5 LRIG2 LRP1B LRRC20 LRRC4C LRRC51 LRRC55 LRRN1 LRRN3 LRRTM2 LY6E LYPD1 LYSMD4 MAB21L2 MACIR MAF MAFF MAGED2 MAL2 MALT1 MAP1LC3A MAP2K3 MAP3K20 MAP3K4 MAP3K9 MAP6 MAP7 MAP7D3 MARCHF1 MARCHF5 MAST4 MBTD1 MCC MCCC2 MCTS1 MCUB MED22 MED31 MEF2C MEGF8 MEST METRN METTL26 MFAP2 MFF MGST3 MICOS10 MIDN MIF MIX23 MMP16 MMRN1 MNAT1 MPC2 MPND MRPL23 MRPL28 MRPL3 MRPL30 MRPL48 MRRF MSANTD7 MSL2 MSN MTAP MTFP1 MTHFD1L MTURN MTUS1 MVD MXD4 MXI1 MYL6 MYT1 NAB1 NALF1 NAPB NARS2 NAV2 NAV3 NCALD NCAM1 NCAN NCAPG2 NCS1 NDFIP1 NDST3 NDUFA11 NDUFA13 NDUFAF5 NDUFAF7 NDUFB1 NDUFB10 NDUFB7 NDUFB9 NDUFC2 NECAB1 NECAB2 NECTIN1 NECTIN3 NEDD8 NEFH NEK7 NES NEUROD1 NEUROD4 NF1 NHLH1 NHP2 NHSL3 NICOL1 NIP7 NIPSNAP1 NIPSNAP3A NKD1 NKX2-2 NKX6-1 NKX6-2 NLGN4Y NMB NME2 NME3 NME5 NMNAT1 NMRK1 NNAT NOSIP NOVA1 NPC2 NPDC1 NPHP1 NPM3 NPTXR NR2F1 NR3C1 NR4A1 NR4A3 NRARP NRCAM NRIP1 NRN1 NSD1 NSDHL NSG1 NSUN4 NSUN6 NTM NTMT1 NTNG2 NTRK3 NTS NUBPL NUDCD2 NUDT10 NUP37 NXPH4 OARD1 OBSCN OGFR OGFRL1 OLFM1 OLIG3 ONECUT1 OPA1 ORMDL2 OSBP2 OSBPL10 OSGEPL1 OST4 OSTF1 OTUD4 OTULINL OTX2 P2RX3 P4HA1 P4HA2 PACRG PAG1 PAIP2B PAK1 PAK2 PALM2AKAP2 PALS2 PAM PAM16 PAPPA PAQR7 PARM1 PARP2 PAX5 PAX6 PCBD1 PCBP3 PCBP4 PCDH10 PCDH17 PCDH8 PCDH9 PCDHB5 PCDHGB6 PCOLCE PCSK1 PCSK2 PCSK5 PCYOX1 PDAP1 PDCD4 PDCD7 PDCL3 PDE1A PDE4A PDE4D PDE9A PDK3 PDLIM4 PDZRN4 PEF1 PELI1 PERP PEX6 PFDN2 PFKL PFKP PFN1 PFN2 PGAM2 PGAP4 PGK1 PHACTR1 PHF8 PHGDH PHLDA1 PHLDA3 PHOX2A PHOX2B PHPT1 PIBF1 PIK3C2A PIK3IP1 PIN1 PISD PITX2 PKIB PKM PKP4 PLA2G4C PLAGL1 PLCB1 PLCB4 PLCL1 PLCXD3 PLEKHA5 PLPP3 PLPPR1 PLPPR3 PLPPR5 PLXDC2 PLXNA1 PMEL PMS1 PNKD PNMA3 PNMA6A PNO1 POFUT4 POGLUT1 POLD2 POLE4 POLK POLL POLR2L POLR3H PON2 POU2F2 POU3F1 POU3F3 POU4F1 PPID PPM1K PPP1R14B PPP1R17 PPP1R9B PPP2R3B PRADC1 PRAF2 PRAG1 PRDM6 PRDM8 PRDX1 PRDX4 PRDX5 PREX1 PRKACB PRKCE PRKCZ PRPF40A PRR5 PRTFDC1 PRTG PRUNE2 PSAP PSENEN PSMA2 PSMB7 PSMC5 PSMD8 PSMG1 PTGES2 PTGR1 PTMS PTPN5 PTPRD PTPRG PTPRJ PTPRK PTPRM PTPRN PTS PURG PWWP3A QTMAN RAB27B RAB30 RAB31 RAB3B RAB3D RAB3GAP2 RAB6A RAC3 RAD17 RAD50 RAE1 RAI14 RALB RALY RANBP17 RAP1GAP RAPGEF2 RASGEF1B RASL10B RB1 RBBP5 RBBP8 RBFOX1 RBM3 RBM33 RBM48 RBM7 RBMS1 RBP1 RDX RELN RFTN1 RFX7 RGMA RGS12 RGS16 RGS20 RGS4 RGS7BP RGS8 RHOU RIC8A RIMOC1 RIN2 RIPOR1 RIPOR2 RIPPLY2 RLIG1 RNASET2 RNF114 RNF122 RNF144A RNF157 RNF2 RNF212 RNF24 RNF44 ROBO2 ROMO1 RPH3A RPL39L RPL41 RPN2 RPP25 RPS26 RPS27L RPS6 RRP9 RSRC1 RTN1 RTN4RL2 RUNX1T1 RXRG SACS SAFB2 SALL1 SALL3 SALL4 SAMD5 SARS2 SAT2 SAYSD1 SCARB2 SCD SCG2 SCG5 SCHIP1 SCLT1 SCN9A SCRT2 SCUBE1 SDC2 SDCCAG8 SDK2 SEC11A SEC24A SELENOK SEMA3A SEMA3C SEMA4G SEMA5A SEMA6A SEPHS2 SEPTIN7 SEPTIN9 SERF2 SERP1 SERP2 SERPING1 SERPINI1 SERTAD1 SESN3 SFRP1 SGCZ SH3BGRL3 SH3GL3 SH3GLB2 SH3RF3 SHANK2 SHC1 SHC2 SHC4 SHD SHH SHISA2 SHISA9 SHLD1 SHMT2 SHOX2 SHTN1 SIAH2 SIAH3 SIGIRR SIM1 SIPA1L1 SIPA1L2 SLC1A6 SLC25A12 SLC25A53 SLC2A1 SLC2A11 SLC35C1 SLC35F3 SLC35H1 SLC39A6 SLC4A7 SLC5A7 SLC75A1 SLC8A1 SLCO5A1 SLF1 SLIT1 SLIT3 SLITRK1 SLITRK6 SLU7 SMAD1 SMAD2 SMARCAL1 SMIM10L1 SMIM14 SMIM19 SMPD3 SMYD3 SNCA SNRPA1 SNTB2 SNX11 SNX16 SNX17 SNX24 SNX3 SNX32 SOAT1 SORBS2 SORCS2 SOX11 SOX13 SOX14 SOX4 SOX5 SOX6 SOX9 SPATA33 SPECC1 SPEF2 SPOCK2 SPRY1 SPRY2 SPSB4 SQLE SRF SRGAP1 SRGAP3 SRPRA SRSF12 SS18 SS18L1 SSBP2 SSH2 SSX2IP ST6GAL2 ST8SIA4 STAMBPL1 STC1 STIM1 STK25 STK33 STMP1 STX17 STXBP5L STXBP6 SULF2 SUMO2 SUSD4 SVBP SVIL SVIP SWAP70 SYBU SYMPK SYN1 SYNJ1 SYT4 SYT7 TACC1 TAFA5 TAL2 TALDO1 TAOK3 TAPBP TARS1 TATDN3 TBC1D5 TBCB TBCE TCEAL7 TCF7L2 TCTN1 TENM2 TENM3 TENT2 TENT5A TES TESC TFAP2D TFAP4 TFDP2 TFG THAP1 TIFA TIMM21 TIMM8A TIMM8B TIPRL TMA7 TMEM126A TMEM130 TMEM132A TMEM143 TMEM150C TMEM163 TMEM178A TMEM18 TMEM184C TMEM198 TMEM256 TMEM38B TMEM69 TMEM74B TMSB4X TNFRSF19 TNKS TNNT1 TNPO1 TNR TOB1 TOX2 TOX3 TP53BP1 TP53BP2 TP53I11 TPBG TPI1 TPM3 TPR TPT1 TRAM2 TRAPPC2L TRAPPC5 TRERF1 TRH TRIB1 TRIB2 TRIB3 TRIM16 TRIM2 TRIM52 TRIM66 TRIM71 TRIM9 TRIQK TRMT13 TRMT9B TRPC1 TSPAN17 TSSC4 TSTD1 TTC19 TTC27 TTLL7 TTN TUBA1B TUBA1C TUBB2A TUSC3 TXN TXNDC16 TXNDC17 TXNIP TXNL4A TYMS UBE2D4 UBE2E3 UBFD1 UBL5 UCHL1 UGGT2 UNC13A UNC13C UNC5B UNC5C UNC80 UNCX UQCR11 UQCRQ URI1 USP3 USP9Y UTP23 VAMP4 VAT1L VEGFA VGF VOPP1 VPS8 VRK3 VSNL1 VWA5A WDR1 WDR37 WDR45 WDR53 WDR6 WDR77 WDR86 WDR89 WIZ WLS WNT7A WNT7B XPC XRCC1 YME1L1 YWHAE YWHAZ ZBTB45 ZBTB48 ZC3H8 ZCCHC2 ZCCHC7 ZDHHC15 ZDHHC22 ZDHHC4 ZFHX4 ZFP36L2 ZFP37 ZIC1 ZIC2 ZIC3 ZIC4 ZIC5 ZIK1 ZNF154 ZNF217 ZNF22 ZNF248 ZNF254 ZNF264 ZNF274 ZNF280D ZNF346 ZNF35 ZNF382 ZNF394 ZNF429 ZNF440 ZNF462 ZNF480 ZNF496 ZNF506 ZNF518A ZNF562 ZNF568 ZNF593 ZNF653 ZNF669 ZNF678 ZNF700 ZNF703 ZNF704 ZNF717 ZNF738 ZNF76 ZNF81 ZNF814 ZNF83 ZNF845 ZNF91 ZNHIT6 ZNRF3 ZSCAN18 ZUP1 ZXDB

Column: 41467_2025_67154_MOESM2_ESM.xlsx-Supplementary_Data_6-NPC
Genes (2065): AADAT ABCA7 ABCB1 ABCB4 ABCB5 ABCD2 ABCG2 ABHD1 ABHD10 ABHD15 ABHD8 ABI3 ABRACL ABTB2 ABTB3 ACAA2 ACAT2 ACBD4 ACKR2 ACOT1 ACOT2 ACOT7 ACSS1 ACSS3 ACTA2 ACTG2 ACTL6A ADAM12 ADAMTS14 ADAMTS2 ADAMTSL1 ADAMTSL4 ADARB2 ADAT1 ADCY2 ADCY9 ADD3 ADGRA1 ADGRA3 ADH5 ADM5 ADORA2B ADRA1B ADRB2 AGBL2 AGPAT3 AGRN AHCYL2 AHNAK AJM1 AKAP5 AKAP6 AKAP8L AKR1E2 AKTIP ALCAM ALDH16A1 ALDH3B1 ALG10 ALG5 ALG8 ALPK2 AMER1 AMFR AMZ1 ANAPC1 ANKDD1B ANKRD30B ANKRD30BL ANKRD34A ANKRD37 ANLN ANO1 ANP32E ANXA2 ANXA4 AP1AR APBB1 APCDD1 API5 APLN APLNR APOBEC3B APOE APOL1 APOL2 APOL4 AQP1 AQR ARAP2 ARFGAP1 ARHGAP11A ARHGAP19 ARHGEF16 ARHGEF17 ARHGEF19 ARHGEF3 ARHGEF39 ARHGEF4 ARHGEF6 ARHGEF9 ARID3B ARID5A ARL5B ARL6IP1 ARL6IP5 ARL6IP6 ARMC3 ARMH1 ARPP21 ARRB1 ARRDC1 ARRDC4 ARSA ARSI ARSJ ARSL ART3 ASAH2 ASAH2B ASAP2 ASF1A ASH2L ASNSD1 ASPA ASPM ASPN ASS1 ATAD2 ATAD5 ATF1 ATF3 ATF6B ATP10B ATP11C ATP2B4 ATP6AP1 ATP6V0A1 ATP6V1G2 ATP8A1 ATP8A2 ATXN1 AURKB AVEN AXIN2 AXL B3GALNT1 B3GALT1 B4GALT6 B4GAT1 B9D1 BACH2 BAG1 BAG5 BAHD1 BATF3 BAZ1A BAZ1B BBOX1 BBS5 BCAR3 BCL11B BCL6 BEND3 BHLHA15 BHLHE40 BICDL1 BID BIRC5 BLACAT1 BLM BLOC1S5 BLTP3B BMI1 BMP3 BMP5 BMP7 BMPR1B BNC2 BNIP3L BOC BOK BPHL BRCA1 BRCA2 BRCC3 BRD9 BRINP1 BRIP1 BSDC1 BST2 BTC BTG2 BTN3A3 BUB1 BUB1B BUB3 BUD31 BZW1 BZW2 C10orf90 C12orf57 C12orf76 C18orf54 C1R C1orf198 C1orf74 C22orf39 C5orf34 C6orf118 C6orf89 C7orf57 C8orf34 C9orf72 CA8 CABLES1 CABP1 CACNA1D CACNA2D3 CADM1 CALB2 CALCOCO1 CALCOCO2 CALCRL CALD1 CALM1 CALM2 CAMK1D CAMK2G CAND2 CAPRIN1 CAPS2 CARD16 CARNS1 CASD1 CASP8AP2 CASZ1 CATSPERG CAV2 CAVIN1 CBFB CBR4 CBX3 CC2D1A CCDC13 CCDC138 CCDC14 CCDC15 CCDC159 CCDC18 CCDC180 CCDC186 CCDC188 CCDC190 CCDC192 CCDC24 CCDC3 CCDC57 CCDC71L CCDC77 CCDC90B CCDC91 CCN1 CCN2 CCN4 CCNA2 CCNB1 CCNB2 CCND1 CCNE1 CCNE2 CCNJ CCNJL CCNQ CCPG1 CCT5 CD151 CD200 CD274 CD302 CD36 CD44 CD79B CD93 CDC123 CDC14B CDC20 CDC25A CDC25C CDC42BPG CDC45 CDC6 CDC7 CDCA2 CDCA3 CDCA4 CDCA5 CDCA7 CDCA8 CDH11 CDH13 CDH22 CDH23 CDH3 CDIP1 CDK1 CDK2AP1 CDK4 CDK5R1 CDK8 CDKL2 CDKN2AIP CDKN2C CDO1 CEACAM21 CEBPD CELSR1 CEMIP CENPH CENPI CENPK CENPN CENPO CENPP CENPQ CENPU CENPW CEP120 CEP135 CEP15 CEP170 CEP192 CEP41 CEP44 CEP63 CEP76 CEP78 CES4A CETN3 CFAP20 CFAP276 CFAP410 CFAP52 CFAP54 CFAP58 CFAP68 CFAP70 CFAP90 CFH CFTR CHAF1B CHD3 CHEK1 CHKA CHL1 CHMP1B CHMP4B CHPT1 CHRAC1 CHRFAM7A CHRM4 CHRNA1 CHRNA7 CHRNB1 CIAO2A CIMAP3 CIMIP5 CIP2A CITED2 CKAP2 CKAP2L CKS1B CLCN2 CLCN4 CLCN7 CLDN1 CLEC19A CLIC1 CLIC4 CLSPN CLSTN3 CLU CLYBL CMBL CMTM3 CNN1 CNNM4 CNOT11 CNOT7 CNOT8 CNOT9 CNTN1 CNTN3 CNTN5 CNTNAP1 CNTRL COBLL1 COG5 COL14A1 COL1A1 COL1A2 COL21A1 COL5A1 COL5A2 COL6A1 COL6A2 COL7A1 COLEC12 COMMD4 COMMD6 COP1 COPS3 CORO1A COX17 CPAP CPEB2 CPNE8 CPPED1 CPQ CPSF3 CPT1B CRB2 CREBRF CROCC2 CROT CRYBA4 CRYBG2 CRYZL2P-SEC16B CSDC2 CSE1L CSF1 CSMD1 CSMD3 CSTF2 CTDSP1 CTDSPL2 CTIF CTNND2 CTPS1 CTSA CTSD CTSZ CTTNBP2 CXCL14 CXCL2 CXCL3 CXCL5 CXCL6 CXCL8 CYB561 CYB5R1 CYB5R4 CYBRD1 CYP1B1 CYP24A1 CYP26C1 CYP27C1 CZIB DAB1 DACH1 DAG1 DALRD3 DAPK3 DARS1 DARS2 DAW1 DBF4 DBR1 DCAF15 DCK DCLRE1A DCTPP1 DCUN1D1 DDIAS DDIT4 DDX1 DDX11 DDX20 DDX3X DDX60L DEDD2 DENND10 DENND6A DENND6B DEPDC1 DEPDC1B DERA DES DESI2 DGCR2 DHFR DHRS1 DHRS13 DHRS3 DHX8 DIAPH3 DIPK1A DIRAS2 DIS3L DISC1 DKK3 DLGAP5 DLK2 DMC1 DMRTA2 DMRTC1B DMXL1 DNA2 DNAAF2 DNAAF4 DNAH6 DNAH7 DNAH9 DNAI1 DNAI4 DNAI7 DNAJB2 DNAJC15 DNAJC4 DNAJC6 DNAJC9 DNALI1 DNMT1 DNMT3B DOCK7 DOK1 DPP3 DPP6 DPP7 DPPA4 DPY19L3 DPYSL3 DRC1 DRC7 DSCC1 DSN1 DTYMK DUS3L DUS4L DUSP12 DUSP18 DUSP3 DUSP4 DUSP5 DUSP6 DUSP8 DYDC2 DYNC1LI1 DYNC2H1 DYNLT3 DZIP3 E2F1 E2F3 E2F7 EAF2 ECHDC2 ECT2 EDIL3 EDN1 EDNRA EDNRB EED EEF2 EFCAB11 EFCC1 EFHD2 EFNA4 EGFR EHD2 EID1 EIF1AX EIF1AY EIF5 ELAPOR1 ELMOD2 ELOVL2 ELOVL6 ELP5 EMC10 EMID1 EML2 EN2 ENC1 ENGASE ENKUR ENOX1 ENOX2 ENPP1 ENPP2 ENPP5 ENTPD3 EOMES EPDR1 EPHA4 EPHA7 EPS8L2 EPSTI1 ERC1 ERCC6L ERCC8 ERI2 ERMN ESPN ETV1 ETV4 ETV5 ETV7 EVI5L EXD2 EXD3 EXO1 EXOC3L2 EXOC5 EXOSC8 EXOSC9 EZH1 F10 FAAP100 FADD FAM107A FAM110D FAM111A FAM114A1 FAM124A FAM131A FAM131C FAM135B FAM161B FAM162A FAM171A1 FAM20C FAM234A FAM76B FAM78A FAM89A FANCD2 FANCG FANCI FAS FAT4 FAXDC2 FBP1 FBXL2 FBXO25 FBXO32 FBXO44 FBXO5 FBXO6 FCSK FEZF1 FEZF2 FGF1 FGF11 FGF19 FGF9 FHIP1A FHIP1B FHL1 FIBIN FIRRM FKBP8 FKTN FLG FLI1 FLNC FMNL2 FMO1 FN3K FNBP1L FNIP2 FOSL2 FOXC1 FOXJ1 FOXL2 FOXM1 FOXN2 FOXO3B FOXS1 FREM1 FRMPD3 FRRS1 FSAF1 FSCN1 FSCN2 FSIP2 FSTL1 FSTL5 FUNDC1 FYCO1 FZD10 GABARAPL1 GABPB1 GABRB3 GABRE GABRQ GADD45B GALE GALK1 GALNT1 GALNT2 GARRE1 GAS6 GASK1B GATB GATM GCH1 GCNT2 GCNT4 GCSH GDF10 GDI2 GEMIN2 GEMIN6 GEN1 GFPT2 GFRA2 GGCX GHDC GINS1 GINS2 GINS3 GINS4 GJC1 GJD3 GLB1 GLIPR1 GLOD4 GLRX GLUL GMNN GMPS GNG11 GNG2 GNGT2 GNPAT GOLGA8N GOLGA8O GOLGA8Q GOLGA8R GOLT1B GON4L GPC2 GPC4 GPD1L GPER1 GPM6A GPN3 GPR155 GPR162 GPR173 GPR176 GPR3 GPRIN1 GPRIN3 GPSM3 GPX2 GPX7 GRAP GRAPL GRB10 GRB14 GRIA1 GRID2 GRIK5 GRIN3B GRK5 GRM3 GSDMD GSTCD GSTM2 GSTP1 GTF2A1 GTF3C3 GTF3C6 GUF1 H1-0 H1-6 H2AC21 H2AZ1 H2BC12 H2BC12L H2BC6 H2BC7 H3C1 H3C12 H3C13 H3C14 H3C15 H3C2 H3C3 H4C1 H4C15 H4C8 HACD3 HACD4 HADH HADHA HAS3 HAUS1 HAUS8 HBEGF HCFC2 HCN4 HDAC2 HDGFL3 HEATR1 HEG1 HELB HELZ2 HES2 HES7 HFE HGF HIF3A HIKESHI HIP1 HIVEP2 HJURP HLA-B HLA-C HLA-E HLA-F HMG20A HMGA2 HMGB3 HMGN1 HMGXB4 HMMR HNRNPLL HNRNPM HOGA1 HOMER1 HOMER3 HPCAL4 HPF1 HRH1 HRH2 HS3ST4 HS6ST3 HSBP1L1 HSD11B2 HSD17B2 HSD17B7 HSPA1A HSPA2 HSPB1 HTR1B HTRA1 HTRA3 HUNK HYAL2 IAH1 ICAM5 ICE2 ID1 IDH1 IER2 IFI27 IFI27L2 IFI6 IFIH1 IFIT1 IFITM1 IFNLR1 IFT140 IFT172 IGF2 IGF2BP1 IGSF10 IKZF2 IL12A IL17RC IL1R1 IL1RAPL1 IL20RB IL32 IL6R IMP3 IMPA2 INAFM1 INAFM2 INAVA INHBA INHBB INO80C INPP5A INSYN2A INTS10 INTS14 INTS2 INTS7 INTS8 IPO11 IQCE IQCJ-SCHIP1 IRAK1 IRF7 IRS1 IRS2 ISG15 ISLR2 ISOC1 ITGB4 ITGB8 ITIH4 ITPR3 ITPRID1 ITPRID2 ITSN1 ITSN2 IZUMO4 JAG1 JAM2 JARID2 JAZF1 JHY JPH1 JPH2 JPT1 JTB JUN JUND KALRN KAT2B KAZN KBTBD11 KCNA2 KCNAB2 KCND3 KCNIP4 KCNK3 KCNK5 KCNMA1 KCNN3 KCNV1 KCP KCTD12 KDELR3 KDM2B KIAA0586 KIAA1217 KIAA1671 KIF11 KIF14 KIF15 KIF18A KIF20A KIF20B KIF21B KIF23 KIF24 KIF26A KIF2C KIF4A KIF5C KIF7 KIFC2 KLF3 KLF4 KLHL8 KNL1 KNSTRN KNTC1 KPNA5 KPTN KREMEN1 KRT19 KRT7 KRT8 LAMA5 LAMB2 LAPTM5 LASP1NB LBH LBR LCMT2 LCORL LCP1 LDHB LDHD LDOC1 LEMD1 LETMD1 LFNG LGALS3BP LGALSL LGI1 LGI2 LGMN LGSN LHPP LHX9 LIMD1 LIMD2 LIMS2 LIN28A LIN28B LINC02798 LIPT2 LIX1 LIX1L LMNB1 LMO2 LMOD1 LMTK3 LMX1A LOX LPAR6 LPL LRFN1 LRGUK LRMDA LRP10 LRP2 LRP5 LRR1 LRRC1 LRRC10B LRRC15 LRRC20 LRRC23 LRRC24 LRRC37B LRRC40 LRRC4C LRRC7 LRRC8A LRRN2 LRRTM3 LRRTM4 LRSAM1 LSM3 LSM5 LSM6 LSM8 LTBP3 LUZP2 LY6H LYST LZTR1 LZTS3 MACROH2A1 MAD2L1 MAFA MAGED1 MAGI1 MAGOHB MAL2 MAMDC2 MAN2B1 MAN2B2 MAOB MAP1A MAP1LC3A MAP1LC3C MAP2K1 MAP3K7CL MAP3K8 MAP6D1 MAP7D3 MAPK6 MAPK8IP3 MAPKBP1 MAPRE3 MARCHF2 MARCHF5 MARCKSL1 MARK3 MASP1 MASTL MAT2B MBNL2 MCCC2 MCF2L MCM10 MCM3 MCM6 MCM8 MCM9 MCMBP MCRIP2 ME2 ME3 MED27 MEIS3 MELK METTL17 METTL18 METTL21A MGAT4C MGAT5B MICALL2 MIPOL1 MIS18A MIS18BP1 MKRN2OS MKRN3 MLH1 MLIP MLLT11 MLLT3 MMD MMP10 MMP24OS MMS22L MOB3B MOB4 MOGS MORC2 MORN5 MOXD1 MPV17 MR1 MRC2 MRE11 MRGPRF MRPL11 MRPL45 MRPL47 MSH2 MSH5 MSS51 MSX2 MTAP MTERF1 MTF2 MTSS2 MTURN MUC1 MUC12 MX1 MX2 MXRA7 MYB MYBPC1 MYBPHL MYL9 MYO15B MYO19 MYO1C MYO1D MYO1H NAB1 NABP1 NABP2 NACAD NADK NADSYN1 NAE1 NAGLU NAP1L5 NBEAL1 NBEAL2 NBPF1 NBPF3 NBPF9 NCAM2 NCAPG NCAPG2 NCAPH NDC1 NDC80 NECAB3 NEK11 NEK2 NEK7 NEMP1 NET1 NFATC4 NFE2 NFKBIE NFKBIZ NFS1 NGFR NIPAL2 NIPAL3 NIPSNAP3A NLGN4Y NLRC5 NMB NME3 NMNAT2 NMU NNMT NOL11 NOL8 NOTCH4 NOXA1 NPC2 NPDC1 NPHP1 NPPC NPTX1 NPY NR3C2 NR5A2 NRBP2 NRF1 NRIP1 NRIP2 NRIP3 NSMCE1 NSMCE4A NSMF NSUN3 NSUN7 NT5C3A NT5DC1 NTAQ1 NTRK2 NTRK3 NUDCD2 NUDT15 NUDT7 NUF2 NUMBL NUP107 NUP155 NUP160 NUP205 NUP50 NUP58 NWD2 NXT2 NYAP1 OAF OCSTAMP OGFR OIP5 OLFM3 OLFML1 OLFML2A OLFML2B OLIG1 OLIG2 OMG ONECUT1 OPA3 OPCML OPLAH OPTN ORC1 ORC5 ORC6 OSBPL2 OSBPL7 OTUB2 OTUD1 OTUD5 OXTR P2RX4 P4HA2 P4HA3 P4HTM PABPC5 PACRG PACSIN2 PADI2 PAFAH1B3 PAG1 PAIP1 PALB2 PALLD PALM2AKAP2 PALMD PAOX PAPPA PARD3B PARG PARM1 PARN PARP1 PARP14 PARP9 PARPBP PATJ PATZ1 PAX5 PAXIP1 PBK PBRM1 PBXIP1 PCBD1 PCDH1 PCDH12 PCDH17 PCDH20 PCDHA11 PCDHB5 PCDHGA3 PCDHGA8 PCDHGB4 PCGF5 PCGF6 PCSK5 PDCD1LG2 PDE1C PDE3A PDE3B PDE4DIP PDLIM1 PDLIM3 PDLIM4 PDSS1 PECAM1 PELI1 PEX1 PEX11A PEX5L PEX6 PFDN1 PFKFB3 PGAM2 PGAP3 PGBD2 PGGHG PHACTR3 PHC2 PHF19 PHLDB3 PHYKPL PI4K2B PI4KB PIEZO1 PIEZO2 PIGW PIK3R4 PINK1 PIP5K1B PJA2 PKHD1L1 PLA1A PLA2G12A PLA2G3 PLA2G6 PLAAT4 PLAT PLCB1 PLCB2 PLCG2 PLCXD1 PLCXD3 PLEC PLEKHA2 PLEKHA4 PLEKHA6 PLEKHA8 PLEKHG4B PLEKHM1 PLK1 PLK2 PLK4 PLLP PLP2 PLPP3 PLPP4 PLPPR1 PLPPR2 PLPPR5 PLSCR4 PLXNA2 PMS1 PNMA1 POC1A POC5 PODXL POLA2 POLE2 POLQ POLR2M POLR3C POMC POMZP3 POSTN POTEC POTEE POTEF POTEI POTEJ POU3F1 POU4F1 POU6F2 PPARGC1A PPFIA2 PPIL1 PPIL3 PPL PPM1M PPP1R12B PPP1R16B PPP1R17 PPP1R1A PPP1R1B PPP1R9A PPP2CA PPP2R1B PPP2R3B PPP2R3C PPP2R5B PPP4R4 PPP6R2 PRDX3 PREX2 PRICKLE2 PRIM1 PRIM2 PRIMPOL PRKAB1 PRKCA PRKCD PRKCSH PRKD3 PRKG1 PRKG2 PRKN PRMT3 PRPF18 PRPF19 PRPF38A PRPF40B PRPSAP2 PRR11 PRR16 PRRT2 PRSS12 PRSS35 PRTG PSAP PSMA1 PSMA4 PSMB9 PSMD10 PSMD12 PSMD14 PSMD4 PTDSS2 PTEN PTGS1 PTK2B PTK7 PTP4A2 PTPMT1 PTPRM PTPRZ1 PTTG1 PYGL RAB11FIP5 RAB20 RAB26 RAB34 RAB3A RAB3C RAB40B RAB42 RAB6B RAB9A RAD1 RAD18 RAD21 RAD51AP1 RAD51D RAD54B RAD54L RAD9B RAE1 RANBP1 RARB RARG RARS2 RASGRP2 RASSF5 RBBP4 RBBP8 RBL1 RBM24 RBX1 RCBTB1 RCC2 REC8 RECQL REEP2 RELN RENBP RESF1 RETREG2 RETSAT REXO5 RFC3 RFC4 RFFL RFNG RFTN1 RFWD3 RFX2 RFXANK RGS12 RGS5 RGS6 RHBDL1 RHD RHNO1 RHPN2 RIBC1 RIF1 RIGI RIN2 RIOX2 RLN2 RMI1 RMI2 RNASE1 RNASEH1 RNASEH2A RND2 RND3 RNF122 RNF13 RNF19A RNF207 RNF212 RNF24 RNGTT ROPN1 ROR2 RORB RPA3 RPE65 RPIA RPL39L RPP25 RPP30 RRAGD RRM1 RRM2 RSAD2 RSPH9 RSRC1 RSRP1 RTKN2 RTL1 RTL8C RTTN RUMY1 RUMY2 RUMY3 RUMY4 RUNDC3B RUSF1 RXRB RYR3 S100PBP SAAL1 SACK1B SACK1D SACK1F SAMD11 SAMHD1 SANBR SCAMP1 SCART1 SCD5 SCG3 SCN1A SCPEP1 SDHAF4 SEC14L2 SELENOM SELENOO SEMA3C SEMA3D SEMA3E SEMA6D SENP1 SEPHS1 SEPTIN10 SERF1A SERF1B SERF2 SERPINA5 SERPINE1 SERPINI2 SERTM2 SF3B3 SFRP4 SGK1 SGK3 SGO1 SGO2 SH2B1 SH2D1A SH2D3C SH2D6 SH3BP5 SH3GL3 SH3RF3 SH3TC1 SHBG SHC3 SHFL SHISA2 SHISA4 SHROOM1 SHROOM3 SIAE SIDT2 SIN3B SIRPA SIRT2 SIX3 SKA1 SKA3 SKP2 SLC13A3 SLC15A3 SLC15A5 SLC16A2 SLC18A3 SLC1A4 SLC20A1 SLC22A17 SLC22A4 SLC22A5 SLC24A3 SLC24A4 SLC25A13 SLC25A16 SLC25A18 SLC25A23 SLC25A24 SLC25A40 SLC25A41 SLC25A42 SLC25A43 SLC2A1 SLC2A12 SLC2A8 SLC30A4 SLC34A2 SLC35E4 SLC35G1 SLC36A4 SLC38A1 SLC38A11 SLC39A11 SLC39A13 SLC39A8 SLC43A3 SLC44A3 SLC45A1 SLC45A4 SLC48A1 SLC4A3 SLC4A4 SLC5A12 SLC67A1 SLC6A1 SLC6A15 SLC8A1 SLC9A6 SLC9A9 SLCO2A1 SLCO2B1 SLCO4A1 SLCO4C1 SLF2 SLFN12 SLITRK3 SLITRK6 SMAD6 SMARCA5 SMARCAD1 SMC2 SMC4 SMC6 SMIM10L1 SMIM5 SMOC2 SMOX SMPD1 SMS SNAI1 SNAI3 SNAP91 SNED1 SNORC SNPH SNRPB SNRPB2 SNTA1 SNTB1 SORCS2 SOX11 SOX8 SOX9 SPACA6 SPAG1 SPAG5 SPAG9 SPATA18 SPC25 SPDL1 SPEG SPIN3 SPINK5 SPINT1 SPPL2B SPRED1 SPRN SPRY1 SPRY2 SPRY4 SRBD1 SRGAP3 SRP72 SRP9 SRPX SRSF1 SRSF2 SSC5D SSH3 SSRP1 SSTR2 SSTR3 SSUH2 ST3GAL1 ST3GAL6 ST6GALNAC4 ST6GALNAC5 ST8SIA1 ST8SIA4 ST8SIA5 STAG1 STAG2 STAT2 STAU2 STIL STK32A STK40 STON1 STRAP STUM STX3 STX4 SUN1 SUPT3H SUSD2 SYBU SYNC SYNE3 SYNPO2 SYT10 SYT15 SYTL5 TACR1 TADA2A TADA3 TAF1A TAFA5 TANGO6 TAP1 TAS1R3 TAS2R3 TBC1D17 TBC1D2 TBC1D5 TBC1D7 TBC1D9B TBL1Y TCEA1 TCEAL3 TCIRG1 TDG TDRD7 TEAD2 TECPR1 TERF1 TES TESMIN TEX10 TEX13D TEX22 TEX30 TFAP2E TFEB TFEC TGFB2 TGS1 THAP10 THAP12 THBS1 THBS2 THBS3 THOC5 THRA THUMPD3 THY1 TIAM1 TICAM1 TICRR TIE1 TIGD2 TIGD4 TIMM10 TIMP2 TIPIN TLCD2 TLE3 TLL1 TLNRD1 TM2D1 TMC6 TMEM106A TMEM109 TMEM116 TMEM129 TMEM132B TMEM140 TMEM150C TMEM151A TMEM151B TMEM167B TMEM168 TMEM175 TMEM177 TMEM184B TMEM209 TMEM237 TMEM243 TMEM25 TMEM259 TMEM267 TMEM31 TMEM44 TMEM47 TMEM59L TMEM63B TMEM88 TMEM98 TMEM9B TMIE TMPO TMPRSS7 TMSB4X TMTC1 TMTC4 TNC TNFRSF10C TNFRSF14 TNFSF15 TNIP1 TNK2 TNXB TOB1 TOGARAM2 TOM1 TOM1L1 TOM1L2 TOP2A TOPBP1 TOX TP53 TP53BP2 TP53INP1 TP73 TPBG TPM1 TPM2 TPP2 TPRKB TPX2 TRADD TRAF4 TREM1 TREX2 TRHDE TRIL TRIM13 TRIM22 TRIM26 TRIM27 TRIM47 TRIM59 TRIM62 TRIM71 TRIM74 TRIP13 TRMT6 TRPA1 TRPM4 TRPV2 TSC22D3 TSEN15 TSGA10 TSGA10IP TSN TSPAN10 TSPAN11 TSPAN6 TSPAN7 TSPAN8 TSPYL2 TSPYL5 TTC23L TTC39B TTC39C TTC7A TTI1 TTK TUBA1B TUBGCP5 TXNDC15 TXNIP TYRO3 U2AF1 U2SURP UACA UAP1L1 UBAP1 UBB UBE2C UBE2D1 UBE2F UBE2G1 UBE2N UBE2T UBL7 UBR7 UBXN6 UFD1 UGDH ULK2 UNC13A UNC5D UNC93B1 URM1 USH2A USHBP1 USP1 USP10 USP35 USP40 USP44 USP6NL UST VAMP5 VASH1 VASN VAT1 VAX1 VEGFB VEGFC VMA12 VMP1 VPS9D1 VRK1 VRK2 VSTM2A VSTM2L VWA5B1 WBP1 WDHD1 WDPCP WDR17 WDR38 WDR47 WDR49 WDR91 WEE1 WFS1 WHRN WIPI1 WLS WNT1 WNT11 WNT2B WRN WSCD2 WWC1 XKR6 XKR9 XRCC4 XRCC5 YARS2 YEATS4 YIPF2 YOD1 YPEL3 YWHAH YWHAQ YY1AP1 ZBBX ZBED4 ZBTB14 ZBTB4 ZBTB42 ZBTB46 ZBTB47 ZC3HAV1 ZCCHC3 ZDHHC20 ZDHHC24 ZDHHC4 ZDHHC8 ZER1 ZFAND2A ZFP3 ZFP69B ZFYVE16 ZIC3 ZIC4 ZMAT3 ZMYM1 ZMYND10 ZMYND15 ZNF100 ZNF107 ZNF114 ZNF124 ZNF154 ZNF184 ZNF24 ZNF254 ZNF273 ZNF316 ZNF385C ZNF396 ZNF404 ZNF415 ZNF425 ZNF43 ZNF44 ZNF443 ZNF467 ZNF486 ZNF487 ZNF496 ZNF503 ZNF518A ZNF519 ZNF525 ZNF528 ZNF536 ZNF559-ZNF177 ZNF600 ZNF624 ZNF670 ZNF671 ZNF678 ZNF69 ZNF695 ZNF70 ZNF724 ZNF730 ZNF774 ZNF804A ZNF844 ZNF846 ZNF85 ZNF850 ZNRF1 ZNRF2 ZNRF3 ZSCAN5A ZWILCH ZWINT
